Gene lists read by software from the paper's tables and supplementary files (Rummagene). Names were converted to human gene symbols, whatever the organism studied; row order is not kept.

Genes (2446): FCHO1, DHX15, ITPK1, RRAS, SLC25A11, OTUD1, VPS13D, GLT8D1, KLHL22, FBXO9, ID2, S100A10, MYLIP, HCN1, RAB3A, DNASE1L1, SLC16A6, ELOVL6, IAH1, HEXA, GALNS, REPS1, TGFBR2, TMEM86A, RHOV, WTIP, GFRA4, BICRA, PDK3, SDC4, HSDL1, YWHAB, DAZAP2, CYB561, TWF2, ZMAT3, DAB1, NPC1, CD302, RRAGC, NEFL, MDFIC, TAF9B, EXOC3, TAGLN2, PPM1E, SLC22A4, NOMO1, SV2B, CD99, AIF1, SIX5, WRNIP1, WDR7, WDR45B, TIMP1, SQLE, DDIT4L, IPO4, ELL2, NAP1L1, CHN1, SURF4, ELMOD1, SH3PXD2B, NDUFA8, APOE, TMEM132A, HOXB5, MCL1, PRELID1, GALNT7, S1PR2, FN1, SHOX2, CCN2, GABBR1, PTK2B, OLFML3, ACTR3, SSRP1, NCS1, ASPNAT, HEMK1, SLC44A2, NUP62, DTNBP1, MED27, SEZ6, AKT3, ZDHHC18, SLC25A1, TESC, YPEL4, ANKMY2, ENOPH1, IRF5, PDIA6, EYA4, IFIT1, KCMF1, CHI3L1, LRRC42, RARRES1, ARHGDIG, ALG10B, FKBP4, SH2B2, SNRPG, ITGAM, CCDC91, GPS1, KARS1, LOXL3, CLEC2L, NRAS, WNT5A, SUMO1, GAL3ST4, SLC12A9, USP30, ADRA1B, CELF5, CDC42BPA, IQSEC3, ECH1, NRN1, STX16, KCNH1, MCF2L, NGB, PPP1CC, PURG, TMEM106A, MIF4GD, SYNGR2, AGPAT3, HAP1, MRC1, FGF9, P2RY14, BCAR3, NIPAL2, ZCCHC12, TIMM17B, DPP6, TUB, LINGO1, LGALS3BP, PPP5C, NDRG3, SH2D5, PPP2R2B, YPEL3, WRAP73, GALK2, PBXIP1, GRAMD1A, PARP12, PHTF1, PLCB1, NDN, FGF12, TACR3, PSMC2, DAGLB, DHRS1, MLLT11, PTPN1, NAP1L3, CHCHD6, FMNL2, ADAM10, PLCB4, CTSD, FZD8, TXNDC9, FNDC3A, PTPRT, GRIPAP1, TSPAN4, ALDH1L1, NUDT1, GFM2, LRP11, NECAP2, ATG4B, PCYT2, IKZF1, ACTR5, ISLR, TMTC4, UXT, GDAP1L1, TMX2, RPH3A, PMVK, FNTA, FBXO2, VDAC3, ITIH3, HMGCS1, PCM1, BLVRB, RNASEL, CRELD2, GFOD1, HEBP2, GPC5, HAVCR2, COPS6, HAX1, LANCL1, TM4SF1, LHX5, CAVIN3, TMEM100, SH3GLB1, HSD3B7, BCHE, NDUFA5, RNF6, CCDC22, PLXND1, TIMM17A, IRF8, OXTR, TEX2, HCST, DHFR, ARAP3, COX6B1, OPRL1, PFKFB2, DHODH, STX12, DLGAP3, LCLAT1, FABP7, P2RY12, PIM3, DIRAS2, LDLR, SLC39A1, TLX3, TMEM184C, DNAJB11, CD84, NME2, S100A6, LRRTM1, GSPT2, SLC4A2, VTN, ARMCX2, IFITM1, COL3A1, RPL32, STXBP5, CLPTM1L, MRPL16, GPRASP1, AP4S1, SOX4, HAPLN1, ABCF2, L1CAM, RGS11, STARD8, APTX, TPCN2, RBM20, RPS11, SNED1, EFNA3, SLC35F3, CCNE1, TRHR, AKAP6, B3GNT2, MSRB1, EFEMP2, SLC6A1, ATP13A3, PPP2R1B, HMOX1, HSD11B1, ZFPM2, SNX2, RBP1, ECSIT, RAB3IP, RPL12, ICA1, TJP1, IGSF8, NT5C2, ACACA, MTA3, GJA1, RGS4, PLEKHG2, RTN4R, METRNL, TAX1BP3, UNC119B, B4GALT6, DUSP11, RNF8, IRF7, BAMBI, PLA2G7, CEP43, KANK4, PANX1, NPNT, PRR14, TMEM25, PCSK1, PLSCR2, GNAZ, SLC24A2, ERC1, SH3BGR, SERPINI1, MCM6, CDO1, CTSS, ANXA3, MTHFD1, MAF, SLC25A46, CD82, IFT122, NARS1, CEP57, SYNPR, SLC20A1, KDM1B, CAPZA2, MTMR4, CD180, CSF3R, ATP5MC1, SLC39A3, CCN5, ELAVL4, P2RY13, PIGO, P4HB, LARP1B, C1S, BBS4, GPC4, NKIRAS1, C1QL3, RGS8, EHD3, ANO6, ACTR10, COCH, CDK10, FGFR3, NALCN, EIF4E2, PNMA2, CD274, C1QTNF5, PMPCB, LDOC1, RAB21, RYK, ZDHHC9, CRY2, CENPA, MAB21L2, GPR153, IGF2, HSPB8, NEXN, JMJD6, AK5, IGFBP6, SCAMP3, ALKBH6, RARRES2, PRPH, CASP6, MRPL53, TSPAN6, PRKAR1A, KCNMB4, PIAS2, SOAT1, GLRX2, LIMD2, LARP1, MERTK, CSF1R, MRPL46, GDAP1, MTMR10, ALDH5A1, UNC5B, PLD4, ZBTB40, TM7SF2, TRAF2, PPIB, ANK3, GNB4, ZMAT5, LAMTOR5, FCGRT, SMPD1, STK38L, HSPA5, CALY, SYNGR3, IVNS1ABP, COMT, CEND1, SEMA3B, SMPDL3A, MAPK8IP2, KYAT3, NDUFC1, SEC24D, ABCC4, CIAO1, SELENBP1, WHR1, ABCA7, MRAS, PRDX5, DECR1, ZNG1A, RPS4X, PCBD1, CTSZ, DHX57, COL4A5, GNL3L, SAE1, UBE2V1, CCDC86, BTBD10, DHRS3, GLIPR1, TRIM25, PTPRS, ARFGAP3, TMEM178A, ZMYND19, ARHGEF10, FBXL15, FBXO7, TIAM1, CLEC7A, PSMB9, UNC119, NUP210, IGSF21, PAWR, RPS28, ANTXR2, MKNK2, FOXD1, MTA2, SIPA1, H6PD, SNRPD1, PGBD5, SLC16A2, ADCY7, RPS6KA6, CCL8, USP54, AASS, EHBP1L1, SLC25A22, SPG21, PTCH2, VSTM2L, MYH9, PTGS1, TMEM11, TNXB, TEX15, RPS15A, UQCRC1, B9D2, PTGDS, RPUSD3, ARHGEF7, TMEM119, SUMO3, CD52, GBP2, CFP, VSTM2A, PPARGC1A, NRCAM, SNCB, ELP6, NME1, USP53, SYT3, OLFM3, STAU2, PLAT, PIK3C3, ITGB2, FGF14, SLC25A14, KCNE5, MFAP5, KCNJ14, FBXW7, ZBTB11, LPCAT3, ATP1B3, DMAC2L, SLC15A4, RASGEF1A, ADAM23, SLC33A1, ADAMTS3, RALB, ABHD4, GUK1, TUBA1B, SST, UNC50, NRSN1, FBXO4, SUGT1, SLC17A5, FIG4, UGT1A9, ABHD8, HMGCR, CAMK1, FASTKD4, SCN3B, CXCL12, NINJ2, PTPN3, KRCC1, ORC5, ATP6V1G2, ASPHD1, YRDC, LYPD1, DNAJC16, SLC7A2, MAPK8IP3, COL7A1, NRROS, SLC30A9, NAP1L2, KCNAB1, FGL2, SPAG1, LPL, CTTNBP2NL, CPT2, DCN, SENP3, IGFBP7, MRPL35, TUBG2, HOXA9, CNTN6, SRPK1, TGFB1I1, UCHL3, USP25, LPP, MRPS22, P3H2, SH2B3, TMCC2, RPS27L, COPG1, EFS, SKI, GSTZ1, TBCE, SYT1, NET1, KDELR3, UNC13C, NFKBIL1, KLK6, MAPRE3, ABTB3, NTNG1, RAP1GAP, BBC3, GPR162, PLEKHG6, DMTF1, CDK5, LRRN1, MAPK9, NECAP1, SLF1, PLEKHA2, SOWAHC, CRABP2, PCDHB3, PECR, SLC30A7, GTF2IRD2, EDEM1, RAC2, LRRN2, REEP2, ITPRID2, TSC22D4, MYOC, LY6E, GRSF1, BET1, SVBP, ICAM5, CHORDC1, SCEL, PLTP, PCP4L1, TECR, PLIN2, ZRANB2, GPR22, ELP3, IL1R1, TM9SF2, NUDT6, EZR, SLC7A1, TMEM47, AXL, PLD3, MTIF3, HAUS1, SPIRE2, P2RY6, HPGD, LRCH3, ADA, WIPF2, COX6B2, RILP, ASAH1, ACKR3, MAGI1, TUSC2, MRRF, ALOX5AP, GPRIN1, ARPC2, EVPL, HOXD9, SEMA4A, FBXO34, NDUFB2, CLEC11A, LTBR, HDAC1, PAFAH2, FOS, SEMA6D, FKBP7, EEF1B2, PRDX2, TANC1, NIN, CITED1, CHMP7, SMAD1, WASF1, RAB11FIP4, HMBS, PSME2, ARHGAP20, ALS2CL, CDC37, AQP4, SEC61B, IFNGR1, APOD, BCAT1, ASPHD2, MRPL49, WIPF1, ZFP36L1, SIRT1, RUSC1, MCF2, IDH3A, GPX1, OAF, LEFTY1, TNFRSF1B, ARMCX4, TCEA2, DGUOK, RBM26, RASSF5, CELA1, IL10RB, BCL7C, PARP9, SMS, TLN2, MPHOSPH8, LRRFIP1, TOMM7, ACADM, CDS1, LGR6, H2AC8, TIMP3, TNFRSF19, CSTF1, GIMAP8, WDR6, RECQL, TUBB6, KCNA5, DUSP3, CACNG5, BSN, STBD1, NMU, GFAP, SFI1, TRO, LMO3, KLF3, ARMC10, MXRA8, FDX1, TMED3, CREBL2, UAP1L1, ACOX1, FMNL3, ADAM22, KANK2, CHST1, HVCN1, RUNDC3B, VPS13C, KCNC4, CTSO, MYT1L, HHEX, CHSY1, MRPS18A, TIMM8B, PCSK6, SCN8A, ACAP3, RAPGEF2, GPRASP2, NSMCE1, LRRC28, S100A4, TAPBP, NT5DC3, CTSE, IFNAR2, STMN1, TSHZ2, NFATC1, MAPK11, DUSP26, OPLAH, ANXA7, EIF5A2, RWDD2A, GPNMB, TRIM39, GPR34, SCARA3, SYP, DPP10, FGF13, LXN, FKBP14, CCK, NEDD8, FNDC5, HDAC11, CTBP1, TBXAS1, CHST8, ATL1, CD2AP, MAPRE2, GALNT12, FBXW5, FBXO8, GUCY1A1, DCUN1D4, BCAN, SP3, ANKRD24, CLN5, RPS6KL1, SLC22A17, PLEKHO1, CLN3, ETFB, NUCLEOLIN, NGRN, ST6GAL1, PDCL, PPIC, TIPE2, BEX3, CNN2, DENND4C, RPS19, MARCKS, HEXIM2, IFT54, CSPG4, IFIT2, CPSF1, RNF213, JAGN1, SLC16A1, CCDC80, FXR2, RBP4, BGN, FGF18, LCN2, DBNDD1, PDLIM7, ANKRD13D, PIM2, PRSS23, TFPI, MAGI3, CCDC28A, ABCG4, CYBB, CAP2, RAB8B, GABRA5, CNNM2, WDR43, UBE2O, COL18A1, SLC8A3, NAT2, VIM, ZDHHC3, LUM, LSP1, COMMD3, UCP2, SAMD9L, CBLN4, MBD6, GNAI3, LIN7A, HOXB6, TEX264, PHKB, SLC25A12, GNG3, SFRP4, DEAF1, SEC14L2, CCHCR1, DPYD, KLHDC8A, ICMT, RGS10, IFI30, PAQR7, TRAPPC1, FCER1G, WDR17, RNF126, TBC1D2B, STIP1, DCTD, SLC12A5, CACNA2D3, PNCK, TGM2, TIMM44, PPIP5K1, LGALS9, GOPC, ABT1, ZFYVE28, PAK5, IFITM3, MET, CCDC90B, SULT4A1, NUDCD2, PPP3CC, PDZD8, IMPDH1, FKBP5, SLC43A3, P4HA3, BAHCC1, DOCK9, CHD3, GET1, SLC2A13, VEGFA, PLEKHF2, ME3, GAA, TADA2A, NRG3, MRPS6, PCYT1B, PPP1R21, GPC3, DISP2, CRABP1, SLC6A17, SERPING1, H1-10, NOTCH2, PHF11, PMEPA1, PGM2, ADSS2, PAIP2, TMEM63A, CEBPD, LIPE, PIN1, FA2H, ECI2, ADGRE1, RNASE4, FRMD4B, JAKMIP2, MAFK, LHFPL6, DUSP8, RTKN, UBE2N, TGFBI, S100A13, RDH13, CCDC92, DOC2A, DLEU7, BRD4, YPEL5, AGO1, RIDA, PLEKHN1, TMEM185B, COL5A1, SMOX, SMTN, C4B, CAPG, RAC3, CPNE8, BMP2K, IGFBP5, ID4, HGSNAT, FMO1, TIMM23, PLCXD2, EFEMP1, WIPF3, ARMCX1, NEUROD2, LGI3, STAT6, RIC8B, PAK1, PKD1, NEK6, SUDS3, GPN2, MRPL20, RPUSD1, PDGFRL, TMEM191C, MTX3, KCNK6, ADAM11, NUP43, TGIF1, PDK1, PTGER4, SOCS6, APBB1, SLITRK1, CAPN3, CLSTN3, REM2, ITIH5, MATN4, TBC1D13, SNRPN, MAGEE1, DGKB, PKIB, ORMDL2, FXYD5, CCRL2, THBS2, LRRC58, PLXDC2, S100A16, SNX33, NUCB2, MCM7, KCNIP4, TRAK2, DYRK1B, AEBP1, TMCO1, ATP11A, AFF3, PDE6D, LEPROTL1, XPO6, CPNE6, PAM, DCAF1, RFX5, NDUFS7, NMI, PHYHD1, AP1S2, PLCG2, DAP, COL5A2, PGM5, MAN2A1, ARMCX6, ALG12, ZFP36L2, HNRNPF, FNBP1, ADAM9, MLC1, AMPH, PSMA7, SLC9A5, GHR, HECTD3, FOXRED2, TTC4, ALDH1A1, PSMB8, GFPT2, APAF1, LSM7, KATNB1, DNAJB12, GLB1, RAB4B, NETO1, MFHAS1, RGL3, CKAP4, CACNB1, SLC39A13, DLAT, ARHGAP27, C1QA, SLC35F5, CYP4X1, PRDM11, CASP7, BDH2, WNT4, SLC7A14, FBXO25, ABCA2, PGS1, MAP6D1, KDELR1, PROS1, POSTN, AACS, DNAJC27, TMEM179, TMEM147, ID1, MYL9, MYNN, RSPO2, GUCY1B1, SNURF, NXPH2, RNH1, MTARC2, SLC38A1, FLNC, LSM10, SLC35F4, APLN, ENTPD3, PLEKHB2, SVOP, MED11, OSTF1, IP6K2, ABCA1, FRMD4A, GRP, PYCR2, TPST2, SKIL, CYBA, LRIG3, ARHGAP19, DDB1, NDUFA9, PRDX1, POLR3H, COL8A1, RIT2, GRINA, TMEM176B, HS3ST2, COX7A2L, SLC8A1, SLC25A33, TMUB1, MRPL58, GPR146, GPX7, TANK, SUMF2, SYT13, KIF3C, FBXO31, CAV2, CTSK, ACE, LYPD6, DCXR, GFM1, PYCARD, ZWINT, SLC37A4, BMF, GOLM1, NUP88, DYNLRB2, IL2RG, CNTN2, MSN, LTC4S, CPM, SLC1A6, SH3GLB2, EML1, LAMP2, CAMKK1, ECM1, RPN2, TNFAIP8, DERL2, PSMB4, SCN1A, RNF167, TCIRG1, ZNRF2, CPXM1, SFMBT2, MFGE8, TRAM1L1, TMEM39A, AP1M1, PPP1R3G, TMC6, DNAJC30, REEP1, PAOX, F3, ITIH2, ITGB5, FBF1, CD48, ACAA2, TMEM150A, KAZALD1, PGM1, YIPF6, FNDC4, ARMC6, AGAP3, RAB10, SSR4, RAB29, RIOK2, LSM3, FZD7, TENT2, TGFB1, SDHAF3, SFRP2, MPP3, SGPP2, TSPAN15, CRTAC1, BEX2, RB1, SCN2B, KLHDC3, SFSWAP, AP2S1, RGS19, DALRD3, TOR3A, ADCY5, TTLL5, TOR1AIP2, ST8SIA3, DERL3, HSPB2, KCNC2, MAPKAPK2, CDKN2C, TMOD1, NDUFA11, ASIC1, BTG1, BRMS1L, ZSCAN18, CHST11, PAIP2B, LCP2, GPD1, ASAP1, TCP1, DNAJC4, ENC1, TRIM59, HMGB2, NPAS3, DYNC1I1, SH3GL3, CDK16, PGM2L1, SUCLG2, TRHDE, FYN, H3-3B, NCKAP1, SYT2, IFI27, DEF6, SERPINE2, NRIP2, SLC1A2, TSPYL5, STX18, PSME1, LHFPL2, SOCS2, BRCA1, SYCE2, TMEM160, SSPN, USP14, SIRPA, ADCY2, PADI2, ZDBF2, IFT88, ACSS2, CABLES2, RNF207, CFH, C1QC, DERA, XRCC3, HPCAL1, PRKAB2, PHB1, PPM1K, THRA, ARHGEF4, MAP1LC3B, MARK1, STARD10, PYGL, ECM2, LAMB2, FABP5, KIFC2, ANAPC10, CD14, MAPK10, TBC1D12, ITGBL1, PLA2G3, GPR37, EIF2AK2, RASSF6, ETHE1, CPNE5, IFIT3, CD9, RPS26, MS4A7, PPP4R1, CASKIN2, BORCS5, COL1A2, PRKX, MRPL18, KAT2A, RCAN2, SERPINH1, RPLP2, STX1A, IDH3G, RGL1, PTP4A2, TYROBP, STMN2, RCN3, COLEC12, GALNT15, SELENON, B2M, CYP7B1, HCK, RAP1GDS1, SCRN1, MRPL34, CBR1, SLC25A4, IER3, LILRB4, ZNHIT3, NAE1, CLSTN2, RBM7, HYI, CD38, GUSB, FES, BPHL, ATP11B, CLVS2, PARP14, RASSF3, PTCH1, PRELP, STAT1, ALDH16A1, RPL34, KCTD17, IPO9, PUS1, MCM5, LOX, PRPSAP1, TRIM47, GPR61, ADAMTS1, ELOA, ZC3H14, RTF1, HMGB1, MRPL37, PNKD, RTCA, SULF1, HOXC5, CRTAP, CLGN, H4C8, NFIL3, TMEM39B, SERINC5, UNC13A, CNTROB, DDR1, CDK2AP1, SKAP2, ATP13A2, ZMAT4, PANK2, PTGR1, CSMD3, YARS1, DPP7, FXYD6, LYN, VCAM1, BRD9, NAMPT, CDR2, HOMER3, GLIS3, TRIP6, TUBA4A, SLC26A6, TNFRSF1A, IFITM2, CDAN1, IFIH1, EHD4, PPA1, CD53, DEK, DYRK2, DUSP6, P2RX4, ZMYM1, CDON, SH3GL2, KCTD9, TSPYL1, DNM1, SIPA1L1, FRMPD1, STMN3, PSMA2, PLCE1, S100B, EMC6, DDT, LSM8, RAB11FIP5, CKAP2, DOT1L, ARPC1B, TMEM37, YWHAH, PALMD, GNG4, ELAC2, LRRC14, BBS5, MSMO1, MAMDC2, CCDC3, MMP17, LRFN5, SNX7, MMP14, SELPLG, FABP3, ADAM17, SYT9, SLC45A1, PTBP2, ANO4, TMEFF1, TTLL11, BICC1, ST18, HOXD8, GTF3C5, NUDT3, IRX2, ID3, PLCB3, RASGRP3, HIP1R, CREG1, PTPRN, SLC66A1, PALLD, GJB2, SDCBP, CNTNAP2, HSPB6, EEF1E1, GABRA3, CIAO3, PPP1R3F, KCND1, GREM2, SUMF1, MRGPRF, ZBTB8A, NRN1L, NIPSNAP1, GPR3, RRBP1, FXYD1, SLC25A53, PIGM, LDHA, PAPSS2, NPTX1, LBP, ATP6V0E2, ST8SIA6, NEDD1, ADARB1, GNG2, CELSR3, PRKCZ, ESRRA, TMOD3, PTN, LAPTM5, PPP1R3D, TMT1A, SYN2, ANKRD6, ANP32B, UBXN8, SOWAHA, TIRAP, GSTM2, CSF1, GPR83, CMTM3, GGT7, PRMT5, CLDN11, TMEM132E, FOSL2, NECAB2, TM2D3, ZFP14, CTSC, PEX26, PACSIN1, DDX1, TIMM10, MICAL1, ANLN, SAT1, SLC2A3, LYNX1, NUAK2, TACC2, HSD17B4, CMBL, PRKCD, RBBP9, SEZ6L, RAP1B, TREM2, OAZ2, PCP4, PNPLA7, PDE1B, ILKAP, PDPN, IGFBP3, RAB34, KIF21A, XKR8, RIN2, DDIT3, LSM14B, KBTBD2, MPPED1, CADPS2, LMO2, FGFBP1, MYD88, TMEM64, CD151, SCARB2, VIPR2, CSTB, TGFBR3, CASP12, TMEM35A, FDFT1, MAP4K2, USP18, MTMR7, PACRG, PLD2, SEZ6L2, TRAPPC2, WDR12, CACNA2D1, EPHB1, CD44, PTPMT1, SOCS3, BCS1L, WBP4, GRAMD1B, KATNA1, SMO, ADAMTS20, MYLK, ATG16L1, PKNOX2, CMAS, CCDC32, HRH3, SGK3, DCTN6, RIGI, TSPO, BTBD2, RENBP, HSPB1, INPP5D, ROR1, PFKFB3, GABPA, GRN, CCDC126, ATP2A2, IER2, STXBP1, SDHA, PPP2R5D, MAP3K3, HERC3, TTC7B, TFDP1, ADAMTS5, SCRN3, SGMS1, GNE, ERP29, RYR2, EMILIN2, RPS6KB2, RGS7, GSTO1, CCNG1, VTA1, UQCRC2, SLC45A4, ACOT2, CALM1, GRIP2, NPC2, AURKAIP1, SRR, PITPNM1, KCNK1, PIN4, DENND5A, ABHD6, IGFBP2, GABARAPL2, PRRX1, NCF1, MTMR9, ACVR2A, TNFAIP3, WDR89, PCDHA1, CLEC16A, RAB9B, PFKP, ACAT1, ATP6V1C1, CALCRL, DDOST, HNRNPH2, WWOX, NRP1, ADARB2, MVK, DFFA, SH3BGRL3, CACNA1G, PSMD14, SPON1, CCND2, ITPR2, TMEM60, PARS2, CDC20, TEKT1, APBA2, LAIR1, LIMK1, NAGLU, PDLIM4, NINJ1, B4GALNT4, HPCAL4, ROGDI, RFX4, VASP, CASP8, RUNX1T1, FGFRL1, PLVAP, AGPAT2, STOML1, PLEK, SLC6A5, COPZ2, OSMR, JAK2, GEM, CDKN1A, WIPI1, SPRYD3, SLC40A1, TAP1, GABRB3, PDGFRB, SRGN, PON2, SLC7A8, FDPS, PCMT1, HS3ST3B1, KLHL17, NIPSNAP3A, APOBEC1, TTBK1, NID2, TPP1, COBLL1, PTPRC, KBTBD11, CRYZL1, TMEM163, CPLX1, R3HCC1, MED31, SEMA3D, PARP3, MTAP, MANF, LY86, SALL1, LAS1L, SLCO2B1, UNC93B1, LAG3, IMPDH2, NDFIP2, ACSL1, MRPL2, DRD2, FOXRED1, ABCC3, CPSF2, NOL6, ABCA5, OGFOD2, MANBA, CAP1, ESRRG, KCNS3, LRPAP1, PCSK2, TRAPPC2L, BAG5, SH3BGRL2, GPM6A, PDGFB, FKBP2, BCKDHB, GMPR, ENDOG, MCUR1, GCH1, FRMD5, HNRNPA2B1, CTDNEP1, RBBP6, OSBPL2, ANXA2, HAGHL, GLB1L, PCOLCE, NECAB3, NCAN, ENPP6, VCAN, CTDSP1, ABHD14B, ADCYAP1, DCAF11, RFC4, GGH, BYSL, ARHGEF3, DAB2, GM2A, MASP1, CACNA1A, COLGALT1, TSHZ3, RGS17, CD34, EMP1, GALNT4, RNPEP, GULP1, CELSR2, METTL9, GNAI1, BRSK2, ICAM1, LGMN, GET3, PSMD3, CPNE9, CTF1, PRR3, TIMP2, EID1, PRPF31, CHUK, EMC8, SYNPO, HAPLN4, CD99L2, RPL10, RHBDF1, NRXN3, LGI4, MOAP1, UROS, NAGA, PRRG3, VSNL1, CD68, ENTPD4, NPL, HPS4, CLDN1, GLS2, NDUFB3, SLC30A3, HADH, CTHRC1, FKBP10, CYP1B1, SLC1A3, KCNJ3, LGALS1, CHGA, RPS16, FAIM2, HK3, LY96, CH25H, PICK1, DOC2B, APLNR, SERPINF1, SEH1L, RABEPK, ADAM19, NT5DC1, FKBP1B, HSPA4L, DSCAM, APOL2, TEKT5, DTX3L, ANXA5, TNFRSF12A, VWA5A, PPP4R2, PTPRZ1, CNN3, CHAC1, KDELR2, CALML4, ATPAF1, CCNDBP1, CYGB, DAAM2, SEMA4F, EYA2, CNDP2, FRY, TMEM98, CHL1, CORO6, CELF6, FKBP9, GAD1, WDSUB1, HEBP1, SLC6A15, PDE3B, IMPACT, UCHL1, BTG3, SLC17A6, IL33, SNAP91, PLCD1, RTL5, RALYL, PNOC, CD74, FBXO44, RUNDC1, ARRB1, NADSYN1, PRKAR1B, SPSB3, AGA, MCFD2, CNR1, RASGRP2, IFI35, DDR2, FHOD3, LNX1, ANXA1, P4HA1, CDC123, CHD5, COL9A3, GPR135, TMEM123, RIPK1, HERC5, OMD, COIL, ACSL3, SAP30, WDR54, SCCPDH, TOMM34, RSRC1, SRPK3, AFAP1L2, H2AX, LYRM2, OAZ1, TMBIM1, LCMT1, IRF2, NAPA, PTOV1, LCP1, VAMP4, POLE, PPP1R14B, SUMO2, SHISA4, ACTR3B, SLC11A2, AP1S1, HK2, SLC3A2, CRMP1, RYR3, TNS2, CAPNS1, ADAMTSL2, CTBP2, GNPDA1, LIPA, CRIP2, VANGL2, EFNB2, RAB32, PHLDA3, AMN, RFTN1, HACD4, HEXB, RPS2, GOT2, AS3MT, CD33, GPR68, LMNA, MRPS12, TNNI1, RNF217, RPS9, SLC35D3, ALDH7A1, CAMK4, SOX2, SEMA3C, H1-2, MATN2, TCHP, TPTE2, PPME1, ATXN7L3, TNFAIP6, SUCLG1, PRDX4, SPNS2, NFE2L1, AKAP11, NUP160, EPAS1, IGSF1, ENO2, HMOX2, HNRNPDL, F11R, USP5, TSPAN17, CTNNBIP1, USP33, TUSC1, NUCB1, TMEM140, CRIPTO, TARS3, TUBG1, CTSH, PLA1A, POLR2B, GRK6, CREBZF, NSF, PARD6A, COX5A, POM121, CALB2, PSMD12, RAN, PRRX2, PDGFC, RNF123, COPS9, PTPN12, GBP6, RIMBP2, JUNB, TMEM176A, CD93, PMP2, THBD, COTL1, LAP3, CRELD1, CDS2, FN3K, MRPS34, SLC2A4, UBE2Q1, FSD1, PCDH9, CSE1L, USP2, CBS, ASAH2, USP45, GABRG2, RHOF, ABCG1, C1QB, MVP, RTP4, TRIM2, KCNH2, METTL1, SSH2, TRIM3, LMTK2, WLS, HS6ST2, THRSP, TRIM21, RCL1, TMEM50B, RAB43, SNAPC3, SLC11A1, SLC7A10, NANP, PIP4P1, UBTD1, CTSB, ADRM1, THBS3, LIX1L, CACNG3, AHNAK, RBM12, CDC42, EPHB3, JOSD1, ADAMTSL4, TMEM14C, WDR18, STOML2, SLC22A8, KCTD12, IDI1, CACNA1H, USP13, ELK3, NPB, IGFBP4, INHA, ACHE, NIPA1, ORMDL1, GPX3, SEMA4D, ARRDC4, SORBS2, MOXD1, MEGF8, IDH2, BCL11B, CACNA1B, CLDN10, MTHFSD, NUB1, CMTM6, MRPL22, CUEDC2, DNAJC8, DCTN3, SLC50A1, HACD2, TCEAL8, TMTC2, CTSA, CALB1, RAB4A, CPXM2, ATP1B1, ETS1, SCN4B, LGALS3, AP3B2, GBP3, SLAMF9, MRPL43, SIGMAR1, COBL, GPSM3, KLHL6, DSN1, KCNS2, TSPOAP1, CORO1A, BLVRA, ATRN, NDUFA13, EIF2B4, NSDHL, ASNSD1, BMP6, HSPD1, DNAJC1, OPRK1, OAT, MAFB, ELL, KAT5, SNAP23, FBLN5, HLCS, ABCA9, EMP3, SREBF1, HTR1A, SNPH, ZFYVE21, MDK, HFE, MGST1, TCTN2, EXTL2, CDK14, CNTNAP4, LRP10, GPR17, LHFPL4, RERG, A2M, ANTXR1, RNF5, LCAT, MDH2, CALN1, MGP, FEZ1, IRF1, RBBP5, CMTM7, C1QL1, FLVCR1, PTCD3, ANGEL1, CLU, PI4KA, CP, CENPV, TARBP2, ZNFX1, CAND1, DBI, NID1, NRP2, MAN2B2, MRTO4, SCAMP5, CEBPA, IQGAP1, PRKCE, MTHFS, DCLK3, BNIP3L, FASN, ABLIM1, SPA17, NTSR1, JUN, MAN1C1, FBN1, TTC21B, PSMD13, LMO1, PLRG1, NPM3, AMDHD2, AIFM3, NFKBIZ, SLC35F1, OMG, ACOT7, PAPSS1, LTBP4, KLHDC9, PLAUR, USE1, REC8, GART, NUF2, LGI2, CPNE4, LONP1, FCGR2B, TRPC3, KCNIP1, GADD45A, COPS4, TM6SF1, BAG2, RTN1, FMOD, SDC1, DNAJC6, TLR2, IER5, GRM7, TAGAP, TRAF3, RNASEH2A, RAB39B, S100A1, RELA, CYB5R4, H2AZ2, JPH3, GCA, TELO2, SLC7A7, BLNK, RAP1GAP2, ACTR8, MAPK12, CYB5R1, RPS6KA1, DYNLL2, CUL1, CORO2B, RHOJ, NAAA, SLC2A5, TVP23B, S100A11, ANXA4, MFSD2A, ERC2, DST, SDHC, NAB2, POLR2C, SLC6A7, BCKDK, SUB1, SLC25A45, CLIC1, PPP3CA, ACTN4, FLOT2, SLC8B1, PES1, KALRN, RHBDL3, APOC1, TNFSF13, CEBPB, VASH2, GPANK1, IFT38, SLC6A13, GPR137B, SH2D3C, CIB1, SNRPA, DYNC2LI1, VAMP5, CTNS, PKM, DOHH, UACA, PGR, PGD, GNB1L, TOMM40, TLR3, MCTS1, PKMYT1, BSCL2, NCALD, GLRA2, VPS54, SRGAP3, PLP2, ABTB1, CAMKV, PCBP3, BTBD3, XDH, AFF2, FLNA, FLCN, TPRKB, DNAJB13, ALDH1L2, UBR4, GNS, GRPEL1, NPR2, BIRC3, EPHX1, INTS11, IGF1, EHBP1, NAP1L4, FUBP3, TCN2, GOLGA2, AMPD3, PITPNA, C3, NXN, EDEM2, BHLHE40, ARHGAP22, LRIG1, NCF2, TENT4A, AUP1, GTF3C6, CRYAB, UNC5D, PXYLP1, TICAM1, KIF1C, ANGPTL4, CBLN1, PTPN6, TAGLN, TATDN3, RHOC, KCTD8, SYT7, GALNT11, KCNC1, COL1A1, IMMP2L, ACLY, PATZ1, GAL3ST1, LAMP1, CBLN2, ARL4D, RHBDL1, LUC7L, CRIP1, ADGRG6, PANK4, CADPS, PPP1R13B, MYH10, PRSS12, PCNX2, DHX32, MPZL1, STAB1, PSAP, NAPRT, VPS4A, PGPEP1, ZCCHC8, CSMD2, ARHGDIB, SLC14A1, LRRC3B, GYPC, PRPS2, FSTL5, OSR1, ENTPD6, PTPN18, ATG9B, MLXIPL, GOT1, RMND1, RTN2, GRM1, SPEG, NEGR1, SPP1, PLCD3, FBLN1, PPM1M, DDX25, TRAM2, VAMP8, SLC6A9, FLI1
Column: 12864_2013_5470_MOESM1_ESM.xls-SCI_28d_GSE5296-gene

Paper: PMC4046673 (part 4 of 4)
